Paper: PMC12896721
Gene lists read by software from the paper's tables and supplementary files (Rummagene). Names were converted to human gene symbols, whatever the organism studied; row order is not kept.

Column: cancers-18-00505.nxml-Table_2-Gene_Name
Genes (8): DNAJC18, GNL2, DYNLRB2, USP18, EFHD1, SLC6A5, WDR86, TBX3
